Source: Rummagene, which extracts columns of genes from supplementary tables. Genes are given as human symbols even where the study used another organism, and not in the table's order.

Genes (1155): MTF1, MT-CO2, ELF4, TNFRSF13C, DOK4, HLA-F, FNIP2, LMAN2, C5orf46, ZNF791, CTNNB1, DIPK1B, MSL2, POLR2J, ZNF557, SLC44A1, IFIT1, PDCL, RPL11, ATF3, METRNL, COPZ2, CDC42EP5, PRCC, SPSB1, FOXS1, TUBA1A, POFUT4, GRAPL, TMEM65, DEFA1B, MAP1S, KYAT3, NGRN, BTBD6, PDAP1, AMD1, VDAC1, SURF1, RNF149, EGR2, HSPA1B, MRPS16, SCARF1, WWP2, C1QBP, ASMTL, LNPEP, ATRX, DNAJC5, MAML1, SWAP70, WBP11, SMG5, DELE1, GTF2E2, ATXN7L3B, SREK1IP1, CXCL13, TMEM147, TBC1D2B, HM13, RPL17, VMP1, FKBP3, RNASE6, OGT, INSIG1, PTPN9, PANK3, HDLBP, GBF1, CPA3, BRD3, RIPK1, RBMX, NDRG1, TPST2, IMP3, NIFK, EPS15, C5orf15, CALM1, GNG5, POLB, TAGLN, PTDSS2, QSOX1, AREG, IRF2, RAB8B, RUNDC1, HMOX1, ZNF629, COLGALT1, HLA-DPB1, IFI44L, CNPY2, FRY, NONO, SH3BGRL, RAB5C, TMEM50B, CENPB, RAB11FIP5, SNTB2, PPP1R12C, CITED2, CCDC50, PABPC1, SDC1, TOGARAM1, GNPAT, PDZD8, WDR70, BICD2, CBL, PCF11, EIF2AK4, TMT1B, COMMD6, CANT1, ZNF469, CPD, PISD, IGSF10, SDF2, CHURC1, TM9SF4, DPP4, SYNDIG1, GNPTG, ABHD2, ERCC6L2, SESN1, DEFA1, TAOK1, ZNF710, WRN, CZIB, FBH1, ZBTB7A, ESYT2, COMMD1, NSFL1C, TRPM7, SARNP, PADI2, RNF185, CCDC102A, JUNB, PEX3, FN3K, KCTD9, SRRM2, APIP, EDEM3, MRPL1, ABRAXAS2, MBOAT1, ALDH1A3, MSLN, CD302, MAP3K5, INTS8, MTR, LRG1, SNX17, MEGF9, SMIM13, ZBTB2, FOXK2, HLA-DQA2, AGO2, SMURF1, CAMK1D, PPFIA1, ELOVL1, RNPEPL1, POGLUT2, RAB7A, E2F4, PDPK1, TERF1, RFX1, TSTD2, CRIPT, DNAJA1, ICE1, UBA3, RNASE3, CEP350, ETS2, DCAF6, RPL7, TMED7-TICAM2, TMEM208, KATNAL1, TRIM47, EIF4A1, CREBRF, ESAM, B3GNT7, PURA, ATP6V1A, RNASE2, HNRNPM, SACS, UPF1, TSR3, KDM3B, AHR, EXOG, HACD2, MGAT1, ANXA7, ZNF652, CASP8AP2, TOMM34, TATDN2, PARP8, CSK, STBD1, PTGES, JUN, PLEKHF2, SFPQ, PUSL1, SLC40A1, PLD3, DPY19L4, KREMEN1, PSEN1, SEMA3C, FBXO34, RSPO3, EGLN2, DTX1, ORM1, CRYBG1, ERGIC1, SNRK, SLC71A2, FLNA, TXLNA, ARMCX2, RABGAP1, CDC23, YEATS2, TEP1, LRP5, USP42, UQCRFS1, MAGED1, UBA7, IRF2BPL, NUCKS1, SNRPD3, FCRL5, CTDSP2, SMARCA1, ITM2C, GTPBP4, DCBLD1, HLX, STX6, ETF1, SH3BP2, CD79A, FGF10, CEBPB, IFNG, ZNF354A, ATP5MC2, CD4, ETAA1, FCGR2B, HBEGF, SNX22, CASD1, ZDHHC9, SPARC, FAF2, BASP1, ARRDC4, SLCO2A1, CABLES2, SDC4, SEPSECS, RPL18, GFUS, YBX1, PDCD7, RMND5A, TFRC, MCM5, SELENOW, FAM43A, RASL11B, FKBP1A, ZNF490, CLSTN1, FOXJ2, FUT4, PEF1, TMEM248, DUSP5, GREM1, ADAMTS2, CDR2, COL1A2, C4B, NUDT22, STX4, LAMP5, CUTC, TIMM23, SPRED2, TRPV2, MSRB3, CCDC47, ELK3, CASP4, SUSD6, FAM20C, ANAPC2, PNPLA2, SYPL1, CLDN1, ARPC1B, RAD54L2, CEACAM6, P4HA2, CHD7, SLC46A2, DENND10, FOXK1, SLC66A2, GCC2, RAB5B, PLXNB2, MMP11, DEFA3, CACUL1, TMEM39B, ME1, VHL, MANBA, PMPCA, FOS, DCAF15, STON1, EEA1, AP3S1, KCTD21, CALCRL, AVPI1, PANK4, CCT5, ARHGEF25, BHLHE41, MAN2B1, FBXW5, FBL, GUSB, SLC35D1, LEPROT, PARP9, SMARCA5, KMT2D, PPP1CB, KLHL27, CHP1, TUBGCP6, IFFO2, ITFG1, SEC23IP, POLR2A, TMEM106B, SHISAL1, FRMD6, TAX1BP3, ITGA1, MT-ND6, CORO1A, RNF144B, HSPA1A, CH25H, CPSF3, CSF1R, C1QA, ADAMTS12, TYROBP, HLA-DQB1, CD53, CISH, DHRSX, ILK, CALD1, UBQLN4, SKIC8, RAB4B, SIGLEC14, CLEC11A, ZDHHC18, C1QTNF4, SRP72, CTTNBP2NL, EHD4, SSB, COPB1, SUPT16H, SETD5, PTGDS, EXOSC8, COL4A5, FBLIM1, GOLGA8B, APOL1, CREB1, KARS1, NRP1, TBL1XR1, TNS3, CBLL1, ZMYM2, CASP2, USP36, EPM2AIP1, LIN7C, SLC25A20, APOL3, CCDC71, SDC3, SIRPB1, ITPKB, MRPL38, NSD3, PALD1, RPL9, UBR3, NDUFAF1, NFX1, CDK4, ATRN, CD27, GPR183, TRIM52, FUNDC2, ICMT, INO80D, FKBP9, C5AR1, AMIGO3, EPOP, G0S2, TAB1, UBA1, EHD1, MYO9B, OGA, TM9SF1, ADISSP, VKORC1, OVCA2, LPIN2, LRIG1, DSG2, CBX5, COL5A3, COMMD7, LCMT1, GALNT12, CLK1, NXN, FAT1, RBP5, PER1, MSX2, ALDH1B1, CAPZA1, TBC1D12, MT-ND1, RUBCN, TECPR2, DNAAF9, RABL6, ENGASE, MT-ND4L, LPP, AFF4, GOLPH3, BUD23, CRABP2, APOL6, MFSD6, NOTCH1, TM2D2, PRDX6, UTP3, UTP14C, CTSK, IER2, PRKAB2, NIPBL, RALA, GUF1, GOLPH3L, SNX7, IFNGR2, UBAP1, TCIM, CAD, REM1, SEC61A1, MT-ND2, FAM20B, LRBA, TPM4, H4C5, PAQR3, RBM19, RARRES1, MAPK11, SLC25A12, HACL2, NCAPD3, RRBP1, DNAJC13, LPCAT1, FCER2, PPP3R1, EIF4EBP2, UBE4B, PDF, FDCSP, PSMC4, AXIN1, UFC1, ANKRD13A, POGLUT1, VCAN, QPRT, RNF216, ID2, GNAS, SOST, CAMP, POGK, EIF3M, IGFBP2, PRKACA, PSTPIP2, CIRSR, VOPP1, PPP4R3A, IDUA, QTRT1, C6orf47, CD1C, PTGS2, NFIL3, CSNK2B, IGSF21, PAWR, GSS, ENTPD7, PRXL2C, SETX, ZC3HAV1, NME4, AEN, CREB3, STK17B, CTNS, CEMIP, IRAK3, BPIFB4, TRIM56, CCNL1, PI4K2B, VPS41, POFUT1, TGFB3, TMEM131, TTC17, TIMP2, HTRA3, SSR3, ATL3, DOCK6, TBC1D10C, CHI3L1, MLF2, KLHL15, GRIPAP1, MCU, RNF13, FAP, GNL1, TCP1, ANAPC16, NEURL2, CNOT10, RILP, DYNLT1, EIF3CL, BATF3, SLC20A1, HIKESHI, RPS27A, ZNF331, HLA-C, F8A1, HIF1AN, MNT, MAVS, DHX58, SLC30A7, JMJD8, TUSC1, HLA-DOB, CTSH, ASH1L, USO1, HMCN1, CHI3L2, DDAH2, ACTR8, ARNT, KDM4A, MED8, VAMP2, XRCC5, CARNMT1, RPL5, CD163L1, NDUFB8, SLU7, RYBP, SLC30A9, WDR77, SCFD1, COX7A2, ZXDB, ACAP2, DDX3Y, TSC22D2, ETV6, TUBA1B, SMCHD1, SREBF1, TRAF2, LGALS1, MGAT3, ST13, PHETA2, POLH, SPRED1, STK39, BDP1, MAP3K6, XPO6, CHST2, HK1, MAGT1, ARPIN, EIF4B, RPS3A, MAN1A1, N4BP2, HMGN4, PCGF1, TARS1, LRRK1, IL10RB, TGM2, SCAF1, RAD50, INTS5, NOMO1, UBTD2, RPS26, SNX1, HERPUD2, LPAR5, CCDC137, ZNF207, FABP5, PHPT1, DIPK2B, ILF3, PMPCB, OGFRL1, STK35, DESI2, TXNDC5, ELANE, ARMCX1, XPO1, KAT8, GRK5, CYP26B1, B4GALT7, RHOU, BMS1, ARHGEF40, IRAK1, FUT8, EVI2A, TSC22D3, AP1S2, AZU1, C4A, RLIM, MAT2B, LASP1, ZNF787, LOXL4, MAP1LC3B2, CORO1B, ZFP91, TMEM131L, P3H3, CASTOR2, PDPN, PPP1R12A, DOT1L, SAE1, PWP1, NADSYN1, BCL6B, VPS36, AP3D1, PIAS4, RPL22, HMGN2, CALM3, GTF2F2, PTEN, SPDYE6, RGS14, SHOC2, RALGPS2, SLC35F6, ATN1, GP1BA, SEMA6B, ATP5MK, ADRA2A, RGS7BP, EBP, TAF6L, B4GALT2, ETFB, NPLOC4, KLHDC10, VPREB3, AGFG2, SRSF8, BLVRA, MFN2, PCM1, ORAI1, DCAF7, GLUL, MOB3A, BTAF1, HLA-DRB5, HSP90AB1, ALPL, STAB2, PTPRE, TTC21B, RPS6KA3, FOLR2, AHDC1, UACA, APLP2, TMOD3, ANKIB1, DACT1, PMEPA1, GNL3, ARHGAP4, GRK3, BMI1, SRP9, GLIPR1, CSE1L, KBTBD2, RPS6KA4, SYNE2, DFFA, MPO, UGDH, H4C14, COQ2, TIMD4, GXYLT2, KDM3A, C2orf68, KLF16, CLIC3, EIF1AX, CNOT1, MARS2, ANP32A, NSMCE4A, MAGED2, PLTP, PFN1, MAP7D1, SMG6, MAPRE1, ETV5, HAPLN3, TAS2R30, SETD2, TICAM2, DCTN6, PTTG1IP, PPP1R15A, ADCY9, RPL41, NUDT4B, GGA2, RAB31, C3orf38, JAG1, RPL17-C18orf32, H2BC21, COQ8A, SF3B4, LARP4B, GLYR1, PHF21A, WDR82, CETN2, UQCC4, CHMP7, HOXB2, AVEN, HIP1R, DENND11, EREG, NCBP1, KLHDC1, SLC7A1, RHOBTB1, PRRC2A, GATAD2B, EAF2, HLA-A, SHC2, WASF2, ZNF587, CDK6, FBRS, PLEKHH2, CUL5, PLXNA2, CEP68, RAB5A, PRELID3B, CORO1C, KRT18, DEGS1, RIC1, GRK2, ATG2B, PRKDC, NCOA4, POLRMT, RAB21, DARS2, EIF2B1, ARHGAP17, SUN2, ADAM10, BPI, LDLRAP1, SP2, RPS8, TIPARP, B3GLCT, RYK, DDX50, PTPN11, TFCP2, BACH1, TCEAL1, PHKA2, XRN1, COMMD10, XPOT, MTG1, RPS4Y1, RNF115, PNRC1, HERPUD1, SCAP, CCL8, IQGAP1, DUSP6, FNTA, RNF6, NMT1, RB1CC1, DHX57, NIBAN2, ETFA, WNT2, MRPS30, GDI1, PMM2, SENP5, ISOC1, NINJ1, IL3RA, PFDN4, OLFML2B, DNAJC11, PHF1, NPTN, SYAP1, CHCHD5, ITGA5, TWF1, TBC1D25, ASNSD1, PRPF39, PGAP6, RRP7A, NRN1, NNMT, RPS2, MTOR, ATP5PB, APOL4, DUSP1, POLE3, CCDC9, SLC2A10, ZNF385A, COMMD3, XPNPEP1, TBC1D15, MVP, BTN3A1, GNG10, RGL2, SMIM30, KRT10, NLGN2, PF4, HIGD1A, ATP5F1A, GPIHBP1, HAVCR2, GBP3, PHF20, COL7A1, CBY1, HPS3, EMB, CAVIN3, RNF122, PHC2, INTS10, PSMD3, SMAD7, SPTLC2, CSRNP1, GTF3C1, IL16, B3GALT4, KAT6A, ACSS2, TAMALIN, ABCF1, GLUD1, PFKL, SDK1, LUC7L3, POLG, KRT19, AP2B1, LGALS3BP, PGK1, CHD1, PLXDC2, ATAD3B, CMTR1, TMEM39A, SERPINB1, CCZ1, CDC5L, RSRP1, SLC39A10, CTDSP1, FEM1C, TFE3, PRTN3, RMC1, OTUD1, MTFR1, NCR3LG1, CSRP1, LMNA, ADAM12, PRDX4, SAMD1, MORC2, TMA7, CCL21, MIEF1, PPP2CA, NPM3, MGAT5, PSMD14, SIGLEC1, CCDC8, R3HCC1, SETD7, NCOA1, DNTTIP2, CCDC6, KCND2, ZNF32, LRRC8C, KLF11, ADAR, PTPN1, SPOCK2, RNASEK, DNTTIP1, HLA-DOA, PAXX, MOB3B, MS4A1, GNA12, DTX3L, WDR36, NUP205, FN1, LGMN, RABAC1, FBXW11, LRIG2, RPL7A, PPP2R1B, NSMAF, DOK5, MED12, ING2, YJU2B, PABPC4, YRDC, DENND1C, NDUFV1, LZTR1, VAC14, REXO1, SLC2A1, LUC7L2, PHKB, IFRD2, CCDC167, DLST, CXCL2, MLLT1, PTGES3, PRF1, USP11, MXRA7, STAM2, VGLL3, ARHGEF2, GGT5, SMARCC1, MOGS, DAZAP2, ELL2, TAF10, NDE1, SEH1L, TAF11, RFX5, EXOC3, ARL15, IMPACT, PACS2, ECD, GALNT10, TRIM27, UBL4A, ZNF362, STAT3, IER5L, CIAO2B, AAAS, TREML2, GLIS2, GIMAP1-GIMAP5, CNOT12, NUB1, ATP1B3, SRSF3, ACTR1B, DGUOK, IBSP, FBXL14, EHBP1L1, ACOX1, ENTPD1, ANXA5, CREB3L1, BHLHE40, LPGAT1, RGS2, DEFA4, ACTN1, ZNF251, YWHAG, ITGA11, UPF2, BTG1, PCNP, ESCO1, RNF126, TUBA1C, CEBPA, CCNL2, FAM114A1, PACS1, SIGLEC8, MVB12B, DDIT4, TBC1D4, PKNOX2, ARHGAP15, CDR2L, JUND, MMUT, PEX19, RNF4, NIBAN1, SPOUT1, NCOA2, NBL1, CCNT2, AFAP1L1, FNDC1, DNAJB14
Column: DataSheet1.xlsx-S1-INSIG2
Caption: Click here for additional data file

Genes (66): ZNF316, TFPI2, LSM10, PRRX2, NR4A1, SMS, PRCP, HLA-DMB, ETS2, PSMC4, RXFP4, LAMA5, SEC61B, DNTTIP2, LZTR1, MAMDC2, RPL17, IGFBP2, EIF3CL, RGCC, IRF2, SLAMF8, OGFRL1, PSMA1, CA11, GFPT2, AP2M1, SMIM30, PRDX4, MSR1, H4C6, CRIP1, ALAD, FLCN, GNL3L, C1QB, HSP90B1, APEX1, SULF1, CD52, VSIG4, MAPK11, PPP1R15A, SKI, BCL6B, DIPK2B, MAP3K11, GNPTG, MFSD1, FOXO3, ALDH9A1, NME1-NME2, PHPT1, ZBTB4, RNASEK, CSNK2B, LRG1, NDUFB8, UBA7, KLHL22, UQCRFS1, FOSB, GFUS, SETX, JUNB, COMMD3
Column: DataSheet1.xlsx-S2-TIMM17A
Caption: Click here for additional data file

Genes (27): IGFBP2, JUNB, MAPK11, CSNK2B, RPL17, UBA7, PRDX4, SETX, EIF3CL, LRG1, PSMC4, DIPK2B, LZTR1, GFPT2, UQCRFS1, COMMD3, PHPT1, GNPTG, RNASEK, GFUS, IRF2, BCL6B, OGFRL1, PPP1R15A, SMIM30, DNTTIP2, ETS2
Column: DataSheet1.xlsx-S3-NDUFB8
Caption: Click here for additional data file

Paper: PMC8678451
